Paper: PMC8752128
Source: Rummagene, which extracts columns of genes from supplementary tables. Genes are given as human symbols even where the study used another organism, and not in the table's order.

Column: v1.xml-Table_3-Gene_Symbol
Genes (10): ACSM3 ANXA1 BCAS2 CD48 CORO1C F11R FLNA HFE LGALS1 PPT1
